Gene lists read by software from the paper's tables and supplementary files (Rummagene). Names were converted to human gene symbols, whatever the organism studied; row order is not kept.

Genes (1517): A4GALT, ABCA2, ABCA3, ABCA8, ABCA9, ABCC8, ABCC9, ABCD2, ABI3BP, ABITRAM, ABRACL, ACACB, ACAN, ACAT2, ACD, ACSL1, ACSL5, ACTA2, ACTC1, ADAM19, ADAM28, ADAMTS1, ADAMTS2, ADAMTS3, ADAMTS4, ADAMTS7, ADAMTSL4, ADAT2, ADCY7, ADD2, ADGRG2, ADGRG6, ADGRG7, ADGRL3, ADH1A, ADH1B, ADH1C, ADIRF, ADM, ADPRH, ADRA1D, AFAP1L1, AFF1, AFF2, AFF3, AGAP1, AGAP3, AGPAT2, AGRN, AGTRAP, AIF1L, AJUBA, AK4, AKAP19, AKAP6, AKR1C2, AKR1C3, ALDH1L2, ALDH2, ALDH3B1, ALPK2, ALPK3, ANGPTL4, ANK1, ANKEF1, ANKRA2, ANKRD1, ANKRD13B, ANKRD35, ANLN, ANP32D, ANP32E, ANXA1, ANXA5, AOC3, AOPEP, AP3B2, APBA2, APBB1, APBB1IP, APCDD1L, APH1B, APLN, APLP2, APOB, APOBEC3B, APOL3, AQP7, AR, ARHGAP11A, ARHGAP18, ARHGAP20, ARHGAP22, ARHGAP29, ARHGAP32, ARHGDIB, ARHGEF15, ARHGEF26, ARHGEF28, ARID1A, ARL2BP, ARL4C, ARMC9, ARRB1, ARRB2, ARRDC1, ARRDC3, ASB13, ASCC1, ASF1B, ASPN, ASPNAT, ASS1, ASXL3, ATAD2, ATAD3B, ATAD5, ATF5, ATG16L2, ATG2A, ATN1, ATP10D, ATP1B1, ATP2A2, ATP2B4, ATP8A1, ATP8B1, ATXN2L, AUNIP, AURKA, AURKB, AZGP1, B4GALNT1, B4GALT6, BAHCC1, BAIAP2L2, BBOF1, BBS4, BBS9, BCL2, BCL2L12, BCL6B, BCL9L, BDH1, BEX4, BGN, BICC1, BIRC3, BIRC5, BLM, BMAL1, BMERB1, BMP2K, BMPER, BRCA1, BRCA2, BRD4, BRI3BP, BRIP1, BST2, BTBD6, BTNL9, BUB1, BUB1B, C12orf43, C19orf47, C1GALT1C1, C1QB, C1QTNF3, C1R, C1orf115, C1orf21, C1orf54, C1orf56, C21orf58, C21orf91, C2CD2, C3, C5AR2, C7, CA3, CABLES2, CACNA2D3, CACNB3, CACNB4, CADM3, CALCRL, CALD1, CAMK4, CARS1, CASP10, CAT, CCBE1, CCDC14, CCDC144A, CCDC15, CCDC69, CCN3, CCN4, CCN5, CCNA2, CCNB1, CCNB2, CCNE2, CCNF, CCPG1, CD151, CD300LG, CD36, CD74, CD93, CDC20, CDC25A, CDC42EP3, CDC45, CDC6, CDC7, CDCA2, CDCA4, CDCA5, CDCA7, CDCA8, CDH18, CDH4, CDH5, CDH6, CDK1, CDK15, CDK2, CDKN1A, CDKN2C, CDKN2D, CDKN3, CDO1, CDT1, CEBPA, CEMIP, CENPA, CENPE, CENPF, CENPI, CENPK, CENPM, CENPN, CENPU, CENPW, CENPX, CEP128, CEP131, CEP55, CES1, CFAP36, CGNL1, CHAC1, CHAF1A, CHAF1B, CHD4, CHD7, CHEK1, CHL1, CHN2, CHRDL1, CHRNA9, CHST11, CHST15, CHTF18, CIDEA, CIITA, CIP2A, CITED2, CKAP2L, CKS2, CLCA2, CLDN3, CLDND2, CLGN, CLMN, CLN6, CLSPN, CLSTN2, CLU, CLUH, CMIP, CMKLR2, CNTN3, CNTROB, COBL, COBLL1, COG6, COL15A1, COL1A2, COL24A1, COL2A1, COL4A1, COL4A2, COL5A1, COL5A3, COL8A1, COMP, CORO2A, CORO2B, CPNE2, CPNE8, CPXM2, CRABP2, CRELD1, CRYZ, CSF3R, CSGALNACT1, CSRNP1, CSRP2, CSTA, CTF1, CTHRC1, CTNNA3, CTSC, CTSK, CUL4B, CX3CL1, CXCL1, CXCL12, CXCL14, CXCL5, CXCL6, CXXC5, CYLD, CYP19A1, CYP1B1, CYP26B1, CYSLTR2, DAAM2, DAB2IP, DACT3, DAGLA, DBF4B, DCLRE1B, DCN, DCXR, DDIAS, DDIT3, DDIT4L, DDX3Y, DENND4B, DEPDC1, DEPDC4, DGAT2, DGLUCY, DHFR, DHRS4L2, DIAPH3, DIO2, DIPK2B, DIRAS3, DLG5, DLGAP4, DLGAP5, DLX1, DMC1, DMRT2, DNAI4, DNAJA4, DNAJB4, DNAJC25, DNAJC30, DNAJC6, DNAJC9, DOCK2, DONSON, DOT1L, DRAM1, DSP, DSTN, DTL, DTX1, DUSP2, DUSP4, DUSP5, E2F1, E2F7, E2F8, EBF2, EDARADD, EDN1, EDNRB, EEPD1, EFCAB13, EFCAB7, EFL1, EFR3B, EGFL6, EGFL7, EGLN2, EGLN3, EGR1, EHBP1, EHD1, EIF3C, EIF4A1, ELMO1, ELN, ELOVL2, EMB, EMCN, EML1, EML6, EMP2, ENPP1, ENPP2, ENPP4, ENTPD1, EP400, EPB41L3, EPB41L4A, EPG5, EPGN, EPHA2, EPHB4, EPHB6, EPRS1, ERAP2, ERG, ERI3, ESPL1, ESR2, ETHE1, ETNK2, EXO1, EYA2, EZH2, F2R, F2RL2, F3, FABP3, FABP4, FAM110A, FAM111B, FAM114A1, FAM161B, FAM222B, FAM229B, FAM3C, FAM50B, FAM53B, FAM78A, FANCA, FANCB, FANCE, FANCG, FANCI, FASN, FAT3, FAT4, FBLN5, FBLN7, FBN2, FBRSL1, FBXO32, FEN1, FGF1, FGF2, FGF7, FGFR3, FGL2, FHAD1, FHIP2A, FHL2, FHOD3, FICD, FIRRM, FKBP5, FKBP7, FLI1, FLT1, FMNL2, FMNL3, FMO2, FNDC4, FOCAD, FOLR2, FOS, FOSL1, FOXC1, FOXF1, FOXF2, FOXK1, FOXL1, FOXM1, FOXN3, FOXO1, FOXP2, FOXP4, FOXRED2, FPR1, FRAS1, FRMD3, FRMD5, FSBP, FST, FXYD5, FZD4, FZD8, G0S2, GABARAPL1, GABBR1, GALNT5, GARS1, GAS2L1, GAS2L3, GAS6, GATA2, GATAD2B, GBP2, GBP3, GBP4, GCH1, GCLM, GCNT4, GDAP1, GDF10, GDNF, GDPD5, GEMIN8, GFPT2, GGCX, GHR, GINS1, GINS2, GINS3, GINS4, GIPC2, GJA1, GLI2, GLS, GLUL, GLYCTK, GMPR2, GNA14, GNAI1, GNG2, GOPC, GOT1, GPAM, GPAT2, GPATCH11, GPC3, GPD1L, GPM6B, GPR146, GPR176, GREB1L, GREM1, GREM2, GRIA3, GRIK2, GRIN2D, GRK3, GSE1, GTSE1, GYG2, GYPC, H1-2, H1-3, H1-5, H2AC11, H2AC12, H2AC13, H2AC14, H2AC15, H2AC16, H2AC17, H2AC25, H2AC4, H2AC8, H2AX, H2AZ1, H2BC10, H2BC11, H2BC12, H2BC12L, H2BC13, H2BC14, H2BC17, H2BC21, H2BC3, H2BC7, H3-7, H3C1, H3C10, H3C11, H3C2, H3C3, H3C8, H4C1, H4C13, H4C14, H4C8, HAND2, HAPLN3, HASPIN, HAUS5, HAUS8, HBA1, HBA2, HBB, HBP1, HCFC1, HCK, HDAC4, HDAC9, HELLS, HELZ2, HIF3A, HIRIP3, HIVEP3, HJURP, HK2, HLA-DPB1, HMGB3, HMGN2, HNRNPA1L3, HOMER2, HOXA1, HPF1, HRH1, HS3ST2, HS3ST3A1, HSPA12B, HSPA2, HSPA4L, HSPB2, HSPB6, HSPB7, HSPE1, HTR1F, HTR7, HTRA1, HYI, IARS1, ICAM2, IDNK, IFITM1, IFT20, IFT70A, IGF1, IGF2BP1, IGFBP2, IGFBP3, IGFBP4, IGFBP5, IGSF10, IL10RA, IL15, IL33, IL6, IL7, IL7R, IMMP1L, IMMP2L, INCENP, INHBA, IP6K1, IQGAP3, IRAK1, IRS2, IRX1, IRX2, ITGA10, ITGA2, ITGA4, ITGA6, ITGA8, ITGAV, ITGB2, ITGB8, ITGBL1, ITM2A, ITPK1, ITPKB, JPT2, KALRN, KBTBD3, KCNA4, KCNB1, KCNE4, KCNH1, KCNJ2, KCNJ6, KCNJ8, KCNK1, KCNK10, KCNMA1, KCNQ5, KCTD12, KCTD15, KDR, KIAA1549L, KIF11, KIF14, KIF15, KIF18A, KIF18B, KIF20B, KIF22, KIF24, KIF2C, KIF4A, KIFC1, KIFC2, KIZ, KLF2, KLHL17, KLHL25, KLHL28, KLHL6, KLHL7, KMT2D, KNL1, KRT10, KRT18, KRT34, KRTAP1-5, KSR1, LACC1, LAIR1, LAYN, LBR, LCP1, LDAF1, LDB2, LDHB, LDLRAD3, LEP, LGALS12, LGI4, LGR5, LHX9, LIG1, LIMD2, LMCD1, LMNB1, LMNB2, LMO2, LOX, LOXL2, LOXL4, LPIN3, LPL, LPXN, LRFN4, LRIG1, LRP3, LRP8, LRRC17, LRRC2, LRRC27, LRRC4, LRRC45, LRRC8B, LRRN4CL, LSAMP, LTBP2, LTBP3, LTBP4, LUM, LURAP1L, LY6K, LYAR, LYVE1, LZTFL1, MACIR, MACROH2A2, MAD2L1, MAGED1, MAGED2, MAGEH1, MALL, MALRD1, MAN2A2, MANSC1, MAOB, MAP1A, MAP1LC3C, MAP1S, MAP2, MARCHF2, MARCKSL1, MAST3, MAST4, MATCAP1, MATN3, MBD6, MCAM, MCM10, MCM2, MCM3, MCM4, MCM5, MCM7, MCOLN3, MCTP2, MCU, MDFI, MECOM, MED7, MEGF6, MEIS3, MELK, MELTF, MET, MEX3A, MEX3D, MFAP5, MFGE8, MGAT5, MGLL, MGP, MICU1, MID2, MIDN, MIIP, MINDY2, MIS18A, MKI67, MKX, MLKL, MLLT11, MLLT3, MLXIPL, MMD, MME, MMP15, MMRN2, MMS22L, MOB3B, MPEG1, MPV17L, MRC1, MRPL39, MS4A6A, MSC, MSH5, MSX1, MT-ND1, MT-ND2, MT1E, MT1M, MT1X, MT2A, MTBP, MTHFD2, MTSS1, MTSS2, MTUS1, MYBL2, MYH11, MYH14, MYLIP, MYLK, MYO16, MYO1F, MYOF, MYPN, MZT1, N4BP3, NAALADL2, NACAD, NAGS, NALF1, NASP, NAV3, NBEA, NCAM1, NCAPG, NCAPG2, NCAPH, NCAPH2, NCOR2, NDFIP2, NDRG2, NEBL, NECTIN1, NEGR1, NEK7, NEMP2, NEO1, NETO2, NEURL1B, NFASC, NFATC1, NFIA, NFIC, NLRC5, NNAT, NOLC1, NOMO1, NOP9, NOS1AP, NOSTRIN, NOTCH1, NPTN, NPTX1, NR2C2AP, NR4A1, NRBP2, NSD2, NSG1, NTN1, NTN4, NUDT18, NUF2, NUP85, NXT1, NYNRIN, OAS2, OLFM2, OMD, ORC1, ORC6, OSBPL6, OSR1, OSR2, OTUD1, OXLD1, P2RY1, P3H2, P4HA1, P4HA3, PABPC4L, PACS1, PAIP2B, PAM, PAPPA, PAPSS2, PAQR4, PASK, PAX9, PBK, PCDH10, PCDH19, PCDH7, PCDH9, PCDHGA1, PCDHGA10, PCK1, PCLAF, PCNA, PCOLCE2, PCYOX1L, PDCD4, PDE11A, PDE1C, PDE2A, PDE3B, PDE4B, PDE4D, PDE4DIP, PDE5A, PDE7B, PDGFRL, PDIA3, PDK3, PDK4, PDPN, PDXK, PECR, PELI1, PER1, PEX14, PEX2, PFKFB1, PFKFB3, PGM2, PGM3, PGM5, PGP, PHLDA1, PHLDB2, PIF1, PIGP, PIGT, PIK3AP1, PIK3C2B, PIK3R3, PIM1, PIM3, PIMREG, PITPNM2, PKD1L2, PKDCC, PKIG, PKP2, PLA2G2A, PLAAT3, PLAAT5, PLAC9, PLAG1, PLAT, PLCE1, PLCG1, PLEK2, PLEKHA2, PLEKHA6, PLEKHG3, PLEKHG4B, PLEKHG5, PLEKHN1, PLK1, PLVAP, PLXNA2, PLXNA4, PLXNC1, PMEPA1, PNMA2, PNPLA2, PNPLA3, PNPLA7, PODN, POLA1, POLE, POLE3, POLG2, POLQ, POLR3K, POM121, POMC, POP5, POSTN, PPDPF, PPFIA4, PPL, PPP1R13B, PPP1R1B, PPP1R35, PPP2R2C, PPP4R4, PRDX4, PRIM1, PRKAA2, PRKACA, PRKG1, PRLR, PRMT2IP, PROB1, PROS1, PROSER3, PRR11, PRR12, PRSS12, PRSS23, PRUNE2, PSAT1, PSD, PSG2, PSG5, PSMC3IP, PSRC1, PTCHD4, PTGS2, PTMA, PTPN18, PTPN3, PTPRE, PTPRF, PTPRN, PTPRO, PTPRS, PTRHD1, PTTG1, PUS1, PWP2, PXDC1, PXN, PYCARD, QSOX1, RAB15, RAB31, RAB33B, RAB3B, RABGAP1, RABL6, RAC2, RAC3, RACGAP1, RAD18, RAD51, RAD51AP1, RAD54L, RADX, RALGPS2, RAMP1, RAMP2, RANBP17, RAPGEF5, RARRES2, RASD1, RASD2, RASGEF1B, RASGRF1, RASGRF2, RASIP1, RASL10B, RASSF2, RAVER1, RBL1, RBM8A, RBP4, RBPJ, RBPMS2, RCL1, RDH10, RDH5, RECK, RECQL4, RELL1, RENBP, RERE, RETSAT, REXO1, RFC2, RFC3, RFTN2, RFWD3, RFX8, RGCC, RGL2, RGMA, RGS2, RGS20, RGS4, RGS6, RHOBTB1, RHOG, RHOU, RHPN2, RIBC2, RIMS1, RIMS2, RIPOR1, RIPOR2, RNASEH2B, RNF113A, RNF144A, RNF152, RNF167, ROBO2, ROBO4, RPS4Y1, RPS6KA1, RPS6KA2, RRAGD, RRAS2, RRM2, RRS1, RUSC1, RYR2, S100A4, SAAL1, SAC3D1, SAMD1, SAPCD2, SARS1, SCAF1, SCAMP5, SCARA3, SCARA5, SCARF2, SCN2A, SCN4A, SCN9A, SCRIB, SCRN2, SCUBE3, SDC1, SEC14L2, SELENBP1, SELENON, SEMA3A, SEMA3C, SEMA3E, SEMA5A, SEMA6A, SEMA6D, SEPTIN1, SEPTIN11, SERAC1, SERPINB2, SERPINE1, SERPINE2, SERPINH1, SESN2, SESTD1, SETD1B, SF3A2, SFMBT1, SFRP1, SFRP2, SFXN5, SGIP1, SGK1, SGMS2, SGO1, SGO2, SH2D4A, SHANK3, SHCBP1, SHE, SHISAL1, SHMT1, SHOX2, SHROOM3, SHROOM4, SIGIRR, SIK2, SINHCAF, SIPA1L2, SIPA1L3, SIX4, SKA3, SKI, SLC12A7, SLC13A3, SLC16A5, SLC17A5, SLC19A1, SLC19A2, SLC19A3, SLC1A1, SLC20A1, SLC22A3, SLC24A4, SLC25A37, SLC25A42, SLC27A1, SLC27A5, SLC29A1, SLC2A4RG, SLC2A9, SLC35A5, SLC3A2, SLC41A2, SLC4A2, SLC6A17, SLC6A6, SLC6A8, SLC7A10, SLC7A11, SLC7A14, SLC7A5, SLC9A1, SLC9A7, SLFN12, SLFN5, SMC4, SMTN, SMYD3, SNAPC2, SNCG, SNED1, SNIP1, SNRPD3, SOCS5, SORBS1, SORBS3, SORL1, SOX11, SOX5, SOX9, SP140, SPAG5, SPATA18, SPC24, SPC25, SPECC1, SPEF2, SPESP1, SPN, SPP1, SPPL3, SPRY4, SPTBN5, SQOR, SRGN, SRRM3, SSC5D, SSTR1, SSX2IP, ST6GALNAC5, ST8SIA4, STAC, STARD13, STAT1, STAT5A, STC2, STIL, STIMATE, STK32A, STMN3, STS, STX11, STX1B, STYK1, SUGCT, SULF2, SURF2, SUSD6, SUV39H1, SUV39H2, SVIL, SWAP70, SYNC, SYNDIG1, SYNE1, SYNE2, SYNPO, SYNPO2, SYT1, SYT15, SYTL2, SYTL4, SYVN1, TACC2, TACC3, TAF4, TAF5, TAGAP, TBC1D1, TBC1D16, TBC1D8B, TBXAS1, TC2N, TCF19, TCF7L1, TCOF1, TCP11L2, TDRD12, TEAD4, TEDC1, TEK, TENM4, TES, TGFB1, TGFB3, THAP6, THBD, THBS1, THBS4, THOC3, TIAM2, TICRR, TIE1, TIFA, TIMELESS, TIMP1, TIMP3, TIPE3, TK1, TLE3, TLL1, TLN2, TLNRD1, TLR4, TM2D3, TM7SF2, TMEM132C, TMEM132D, TMEM164, TMEM185B, TMEM187, TMEM26, TMEM47, TMEM65, TMEM79, TMEM94, TMEM97, TMPO, TMT1A, TNC, TNFRSF11B, TNFRSF14, TNFRSF1B, TNFSF10, TNPO2, TNS1, TNS2, TNXB, TOMM40, TONSL, TOP2A, TOX, TOX2, TP53I13, TPM2, TPPP, TPST1, TPST2, TPX2, TRABD2A, TRARG1, TRERF1, TRHDE, TRIB3, TRIM14, TRIM3, TRIM47, TRIQK, TRMT9B, TRNP1, TROAP, TRPC4, TRPC6, TRPS1, TSPAN13, TSPAN14, TSPAN15, TSPAN31, TTC8, TTK, TUBE1, TUFT1, TXNRD1, TYMS, TYRO3, TYSND1, UAP1L1, UBE2C, UBE2S, UBE2T, UBE3B, UBXN11, UCHL1, UCP2, UGCG, UHRF1, UQCC3, UQCRHL, USP53, USP9Y, UTY, VAMP1, VAMP2, VANGL1, VAT1L, VDR, VEGFB, VEGFC, VEPH1, VSTM2L, VWF, WARS2, WDHD1, WDR18, WDR4, WDR45, WDR5B, WDR62, WDR76, WFDC1, WNK4, WNT5A, WWC1, XG, XRCC2, XRCC3, XRCC4, YLPM1, YPEL5, ZBED3, ZBTB8A, ZC3H4, ZCWPW2, ZDBF2, ZDHHC15, ZDHHC8, ZFP36, ZFP36L1, ZFP36L2, ZFPM1, ZFPM2, ZFY, ZFYVE28, ZIC1, ZMIZ2, ZMYM5, ZNF107, ZNF175, ZNF205, ZNF214, ZNF224, ZNF233, ZNF257, ZNF329, ZNF33B, ZNF34, ZNF385A, ZNF423, ZNF425, ZNF462, ZNF492, ZNF519, ZNF547, ZNF552, ZNF555, ZNF569, ZNF585A, ZNF606, ZNF615, ZNF627, ZNF672, ZNF703, ZNF714, ZNF724, ZNF730, ZNF737, ZNF846, ZNHIT2, ZSWIM9, ZWINT
Column: 12964_2026_2693_MOESM4_ESM.xlsx-HLD7_vs_CTR_HLD7-gene_name

Genes (1409): A2M, A4GALT, AACS, ABCC9, ABCF2, ABHD17B, ABI3BP, ABLIM3, ACADSB, ACAN, ACAP2, ACAT2, ACD, ACOT13, ACTC1, ACVR2A, ADAM23, ADAM33, ADAMTS14, ADAMTS4, ADAMTSL5, ADGRL2, ADH1B, ADISSP, ADM, ADPRHL1, ADPRM, AFF3, AGL, AGMAT, AHNAK2, AJUBA, AKAP6, AKR1C1, AKR1C3, AKT1, ALDOA, ALPK2, ALYREF, ANGPTL4, ANK2, ANKRD12, ANKRD44, ANKRD6, ANKRD9, ANLN, ANO4, ANP32A, ANPEP, AOPEP, AP3M2, APBB1IP, APCDD1L, APLF, APPBP2, AQP9, ARF5, ARHGAP11A, ARHGAP12, ARHGAP22, ARHGAP26, ARHGAP27, ARHGDIA, ARHGDIB, ARHGEF2, ARID4A, ARID5B, ARL4C, ARMC2, ARMC9, ARMCX5, ARRB1, ARRDC3, ARSD, ARV1, ASF1B, ASPHD1, ASPN, ATAD2, ATAD3A, ATAD3B, ATAD5, ATOSA, ATP10A, ATP10D, ATP1B3, ATP2B1, ATP5MC1, ATRX, ATXN3, AURKA, AURKB, AZI2, B3GALT2, B3GNT5, B4GALT6, BACE2, BARD1, BASP1, BBOF1, BBS9, BCAT1, BCL11A, BCL9L, BCLAF3, BIN1, BIRC5, BMAL1, BMAL2, BMERB1, BOLA3, BORCS5, BPGM, BRCA1, BRCA2, BRI3BP, BRIP1, BRSK1, BRWD1, BRWD3, BST1, BTBD8, BTD, BUB1, BUB1B, C11orf87, C1RL, C1orf198, C2CD2, C3, C5AR2, C5orf34, C6orf132, C8orf34, CACNB3, CACNB4, CAD, CALD1, CAMK2D, CAPN15, CAPN7, CARHSP1, CASP10, CASS4, CBLB, CBR1, CCDC102B, CCDC107, CCDC122, CCDC137, CCDC15, CCDC17, CCDC171, CCDC18, CCDC191, CCDC68, CCDC80, CCDC86, CCN5, CCNA2, CCNB2, CCND1, CCND2, CCNE2, CCNF, CCPG1, CCZ1B, CD248, CD274, CD9, CDC14B, CDC20, CDC25A, CDC42EP3, CDC45, CDC50B, CDC6, CDC7, CDCA2, CDCA3, CDCA4, CDCA5, CDCA8, CDCP1, CDH10, CDH11, CDH13, CDH2, CDH8, CDK1, CDK2, CDKL5, CDKN3, CDR2L, CDT1, CEBPG, CENPB, CENPI, CENPK, CENPN, CENPO, CENPU, CEP126, CEP128, CEP152, CEP162, CEP55, CEP70, CEP72, CEP85L, CEP95, CES1, CFAP184, CFAP44, CHAF1A, CHAF1B, CHAMP1, CHEK1, CHERP, CHL1, CHMP2A, CHRM2, CHTF18, CILP2, CIP2A, CIT, CITED2, CKAP2, CKAP2L, CKB, CKS1B, CKS2, CLEC14A, CLK1, CLSPN, CLUH, CMYA5, CNGA3, CNKSR2, CNKSR3, CNTN3, COL10A1, COL11A1, COL12A1, COL14A1, COL24A1, COL8A1, COLGALT2, COMP, COPG2, COQ7, CORO2B, CPNE2, CPS1, CRAT, CREB3L1, CREBRF, CREG1, CROT, CRYAB, CRYBG1, CRYL1, CSRNP1, CTDNEP1, CTSC, CTSO, CYBRD1, CYP19A1, CYP1B1, CYP27A1, CYP2U1, CYP46A1, CYP7B1, CYS1, DAAM1, DAAM2, DAGLA, DBF4, DCHS1, DCLK1, DCLRE1B, DCTPP1, DDIAS, DDIT4L, DDX39A, DDX3Y, DDX51, DENND10, DENND11, DENND3, DEPDC1, DGKZ, DGUOK, DHRS3, DHX37, DIAPH3, DIO2, DIRAS3, DLG3, DLGAP5, DLX1, DMC1, DMKN, DMPK, DMXL1, DNAAF11, DNAJB4, DNAJC9, DNASE1, DNMT1, DOCK6, DOHH, DOK6, DOP1A, DPF1, DPYSL3, DRAM1, DSCC1, DSN1, DTL, DTYMK, DUSP28, DUSP3, DUSP4, DUSP5, DYNC2LI1, DZIP3, E2F1, E2F2, E2F5, E2F7, E2F8, EBF2, EBF3, EBPL, ECHDC1, ECHDC2, ECM2, EDIL3, EDNRA, EEIG1, EFCAB13, EFEMP1, EFHC1, EFHD1, EGR1, EHBP1, EIF1AY, EIF2S3B, EIF3C, EIF4A1, EIF5AL1, ELAPOR2, EMB, EMILIN2, ENOSF1, ENPP1, EPB41L3, EPGN, ERCC6L, ERMAP, ERV3-1, ESPL1, ETV4, EXO1, EYA2, EZH2, F2R, F2RL2, F3, FABP3, FAM110A, FAM111B, FAM135A, FAM171B, FAM227A, FAM229B, FAM3A, FAM43A, FANCA, FANCD2, FANCI, FAP, FARSA, FARSB, FAT1, FAT3, FAT4, FAXDC2, FBF1, FBL, FBLIM1, FBRS, FBXL18, FBXL20, FBXL4, FBXO31, FBXO32, FBXO5, FEN1, FER, FGD4, FGF13, FGF2, FGF7, FHL1, FHOD3, FIBCD1, FIGNL1, FIRRM, FJX1, FKBP1C, FLNC, FLRT3, FMNL3, FMO5, FMOD, FN3KRP, FOSL1, FOXM1, FOXP2, FPR1, FRAS1, FREM1, FRMPD3, FSIP2, FST, FSTL3, FUS, FXYD5, FZD7, GABBR2, GABRR2, GALNT14, GALNT5, GAMT, GCNT4, GEMIN4, GFPT2, GFRA1, GIMAP8, GIN1, GINS2, GINS4, GIPC2, GJA1, GLB1, GLDN, GLIPR1, GLT8D1, GMNN, GNAL, GNG2, GNG5, GNRH1, GOLGB1, GOPC, GORAB, GPAM, GPATCH2, GPATCH4, GPC4, GPCPD1, GPHN, GPM6B, GPR68, GPR85, GPSM1, GREB1L, GREM1, GREM2, GRHL1, GRIK2, GRIN2D, GRK6, GSTA4, GTSE1, GXYLT2, H1-5, H2AC11, H2AC12, H2AC13, H2AC14, H2AC15, H2AC16, H2AC17, H2AC19, H2AC20, H2AC25, H2AC4, H2AC8, H2AX, H2AZ1, H2BC10, H2BC11, H2BC12, H2BC12L, H2BC13, H2BC14, H2BC15, H2BC17, H2BC18, H2BC21, H2BC3, H2BC4, H2BC5, H2BC6, H2BC7, H3C1, H3C10, H3C11, H3C12, H3C13, H3C15, H3C2, H3C3, H3C8, H4C1, H4C13, H4C14, H4C3, H4C8, HAPLN3, HAS3, HASPIN, HDAC9, HECA, HECW2, HELLS, HES1, HEXA, HGH1, HIPK2, HIRIP3, HJURP, HK1, HK2, HLA-DPB1, HMGA1, HMGA2, HMGB3, HMOX1, HNRNPA1L3, HNRNPA2B1, HNRNPAB, HNRNPD, HPCAL1, HPF1, HPRT1, HROB, HS3ST2, HS3ST3A1, HSPA4L, HSPB6, HSPBAP1, HTR2A, HTRA1, HVCN1, ICE2, ID2, ID4, IER2, IFI27, IFNGR1, IFRD1, IFT74, IFT80, IFT81, IGF2, IGF2BP1, IGSF10, IGSF3, IL13RA2, IL1R1, IL1R2, IL20RB, IL7, IL7R, IMPDH1, IMPG2, INCENP, INF2, INHBA, INPP5K, INSYN1, INSYN2B, INTU, IQGAP3, IRAK1, ISCU, ISG20, ITFG1, ITGA11, ITGA4, ITGA6, ITGAV, ITGB8, ITGBL1, JCAD, JMY, JPT2, JUN, KATNIP, KCND3, KCNJ6, KCNJ8, KCNQ5, KCNT2, KCTD15, KDM3A, KDM5C, KDR, KHSRP, KIAA1549L, KIAA1958, KIF11, KIF14, KIF15, KIF18B, KIF20A, KIF20B, KIF22, KIF23, KIF24, KIF27, KIF2C, KIF4A, KIFAP3, KIFC1, KIFC3, KIT, KIZ, KLF3, KLHDC1, KLHDC2, KLHL24, KMT5B, KNL1, KNSTRN, KPNA2, KRAS, KRI1, KRTAP1-5, KYAT3, L1TD1, LACC1, LAGE3, LAPTM5, LBH, LDAF1, LDLRAD4, LEPR, LEPROT, LGALS3, LGR5, LHX9, LIG1, LIG4, LMBRD1, LMCD1, LMNB1, LMNB2, LNX1, LNX2, LONRF1, LOXL2, LOXL4, LPIN3, LPXN, LRATD1, LRBA, LRIG1, LRIG3, LRP5, LRR1, LRRC37B, LRRN3, LRRN4CL, LRWD1, LSAMP, LUM, LXN, LY6K, LY96, LYAR, LYNX1, LYPLAL1, LYRM9, LYSMD2, LYST, MACIR, MACROD2, MAD2L1, MAGI2, MAIP1, MAP3K11, MAP3K7CL, MAP7, MAPDA, MARCKSL1, MATN3, MATR3, MBNL2, MBNL3, MBTD1, MCM10, MCM2, MCM3, MCM4, MCM5, MCM6, MCM7, MCM8, MDK, ME3, MEF2C, MEGF6, MEIS2, MELK, MEST, METTL15, METTL25, MFAP5, MFGE8, MGLL, MGP, MGRN1, MICALL1, MIDN, MIPOL1, MIS18A, MITD1, MKI67, MKX, MLKL, MLXIP, MMAB, MMACHC, MMP16, MORN4, MPHOSPH6, MPP3, MRPL54, MRPS34, MRTO4, MSH2, MT-CO2, MT-ND5, MT-ND6, MT1E, MT1G, MT1M, MT2A, MTCL2, MTHFD1, MTHFD2, MXD1, MXRA5, MXRA8, MYBBP1A, MYBL2, MYC, MYCBP, MYCBPAP, MYH3, MYLK, MYO10, MZT1, MZT2A, N4BP2, N4BP2L2, NAA16, NAA80, NAAA, NAALADL2, NAB1, NACC1, NAGPA, NALF1, NASP, NBDY, NBEA, NBL1, NBPF1, NBR1, NCAM1, NCAPD2, NCAPD3, NCAPG, NCAPH, NCAPH2, NCLN, NCOA1, NCOA7, NCOR2, NDC80, NDOR1, NEB, NEDD4, NEGR1, NEIL2, NEK7, NET1, NFIB, NFKBIB, NHERF2, NHSL3, NIBAN1, NIPAL2, NKIRAS1, NLRC5, NME2, NMRK1, NOC2L, NOC4L, NOL6, NOLC1, NOM1, NOP56, NOSTRIN, NR1D2, NRXN2, NSD2, NTF3, NTN4, NTRK2, NUAK1, NUCLEOLIN, NUDC, NUDT11, NUMBL, OAS2, OAS3, ODAD2, ODF2L, OFD1, OGFRL1, OGN, OGT, OLFM2, OLFML1, OMA1, OMD, OPLAH, ORC1, ORC6, OSBPL10, OSR1, OTOGL, OXSM, OXTR, PA2G4, PABPC4L, PABPN1, PACRGL, PAGR1, PAICS, PAM, PAN2, PAPPA, PAQR4, PAQR5, PARM1, PARP10, PARP14, PARPBP, PATJ, PAX8, PBK, PCBP4, PCDH18, PCDH7, PCDH9, PCDHB11, PCDHB12, PCDHB13, PCDHB14, PCDHGB4, PCDHGB5, PCK2, PCMTD1, PCNA, PCP4, PDCD1LG2, PDE1C, PDE3A, PDE4B, PDE5A, PDGFD, PDGFRL, PDLIM1, PDZRN3, PEG10, PELI2, PELP1, PENK, PEX1, PFAS, PFDN6, PFKFB2, PFKM, PFKP, PFN2, PGAM5, PGP, PHETA1, PHGDH, PHLDA1, PHLDA2, PHTF1, PIBF1, PIEZO2, PIMREG, PIN1, PINX1, PIP5K1C, PKIA, PKMYT1, PLA2R1, PLAGL2, PLAT, PLCE1, PLEK2, PLEKHA8, PLEKHH2, PLEKHJ1, PLK1, PLK4, PLP2, PLPP1, PLPP3, PLPP7, PLSCR4, PLXNA2, PLXNC1, PMAIP1, PML, POC1A, PODN, POLA1, POLD1, POLE, POLQ, POLR1G, POLR3K, POLRMT, POP7, POSTN, POTEE, PPAT, PPFIBP2, PPIC, PPP1R14A, PPP1R14C, PPP1R3C, PPP6R1, PRC1, PRDM15, PREX2, PRICKLE2, PRKACA, PRKCSH, PRKG1, PRKX, PRMT2IP, PRMT7, PROS1, PRPH2, PRPS2, PRR11, PRR5L, PRRC2A, PRRT3, PRSS12, PRSS23, PRXL2B, PSAT1, PSD3, PSG4, PSG5, PSMB10, PSMC3IP, PSMD2, PSMG4, PSRC1, PTBP1, PTER, PTGDS, PTGER2, PTGES, PTGFR, PTH1R, PTMA, PTPN1, PTPN13, PTPN18, PTPN2, PTPRF, PTX3, PUF60, PUS7, PXN, QPRT, RAB5IF, RAB9A, RABGAP1, RABL6, RAC2, RACGAP1, RAD51, RAD51AP1, RAD54L, RAD9A, RAE1, RALGPS2, RANBP1, RANBP17, RAPGEF2, RB1CC1, RBFA, RBL1, RBL2, RBMS3, RCC1, RDH10, RECQL4, REL, RELL1, REXO1, RFC2, RFC3, RFC5, RFX1, RHBDF2, RHOBTB1, RIMKLB, RIN3, RIPOR2, RMDN2, RMI2, RNF126, RNF141, RNF144A, RNF152, RNF215, RNF41, RNPC3, ROBO2, RPL39L, RPS4Y1, RPS6KA2, RPS6KA4, RPS6KA6, RPUSD1, RRAGB, RRAGD, RRM1, RRM2, RRP7A, RRP9, RRS1, RSF1, RUFY3, RUVBL2, RXFP1, S100A3, S1PR3, SACK1D, SACK1G, SALL1, SAMD1, SAMD9L, SATB1, SAXO6, SCAPER, SCARA3, SCIN, SCN9A, SDC1, SEC14L2, SEC22A, SEL1L3, SEMA3A, SEMA3C, SEMA3D, SEMA5A, SEMA7A, SENP3, SENP7, SERAC1, SERP2, SERPINE2, SESN2, SESN3, SETD1A, SF1, SF3A1, SF3A2, SFI1, SFRP1, SFRP2, SGIP1, SGK1, SGMS2, SGO1, SH2B3, SH3BGRL, SH3BP2, SH3BP5, SH3BP5L, SH3YL1, SHCBP1, SHISAL1, SIAH1, SIPA1, SIPA1L2, SIPA1L3, SKA1, SKA3, SLC10A3, SLC16A7, SLC17A5, SLC1A1, SLC1A2, SLC1A4, SLC20A1, SLC25A13, SLC25A26, SLC25A5, SLC27A1, SLC29A1, SLC30A4, SLC35A5, SLC35C1, SLC35E2B, SLC35F2, SLC38A1, SLC3A2, SLC5A3, SLC7A11, SLC7A5, SLC9A1, SLFN5, SLIT3, SLX9, SMAGP, SMARCA1, SMC2, SMC4, SMIM10, SMIM14, SMIM3, SMIM43, SMOC1, SMS, SMTN, SNAPC2, SNX9, SOCS5, SORCS2, SPAG5, SPATA7, SPC24, SPC25, SPECC1, SPEF2, SPESP1, SPON1, SPRY4, SPTSSA, SQSTM1, SRGAP2C, SRRT, SSBP2, SSPN, SSTR1, ST3GAL1, ST3GAL4, ST6GALNAC5, STAMBP, STAT2, STEAP1, STEAP1B, STEAP3, STIL, STK11IP, STK26, STK32A, STK32B, STK32C, STK38L, STMN1, STXBP6, STYK1, SULF1, SULF2, SUPT3H, SUV39H1, SUV39H2, SVEP1, SWAP70, SYBU, SYNE1, SYNPO, SYT11, SYT14, SYTL2, TAB3, TACC3, TACSTD2, TAF4, TAFA5, TANC1, TARBP2, TBC1D8B, TBCK, TBX3, TCEA3, TCF19, TCF21, TCF7, TCOF1, TCP11L2, TDRD3, TEDC1, TEF, TEK, TELO2, TENM4, TFAP4, TFDP1, TGIF2, THAP9, THBS4, THRB, THYN1, TIA1, TIAM2, TICRR, TIMELESS, TIMM10, TIMM13, TIPE3, TK1, TLR4, TM4SF1, TMEM106B, TMEM132D, TMEM176A, TMEM176B, TMEM200A, TMEM201, TMEM220, TMEM234, TMEM26, TMEM39B, TMEM42, TMEM47, TMEM97, TMPO, TNFAIP8, TNFRSF1B, TNIK, TNPO2, TNS1, TOE1, TOMM40, TOMM40L, TONSL, TOP2A, TOX, TP53BP1, TPD52L1, TPI1, TPX2, TRABD, TRIB2, TRIB3, TRIM14, TRIM2, TRIM45, TRIP13, TRIQK, TRMT11, TRMU, TRNP1, TRO, TROAP, TRPC6, TRPM7, TRPS1, TSHZ2, TSPAN11, TSPAN13, TSPOAP1, TSPYL2, TTC14, TTC39B, TTLL1, TTLL12, TTLL3, TUBA1B, TUBB4B, TUBE1, TXNDC12, TXNRD3, TYMS, TYRO3, U2AF2, UBALD2, UBASH3B, UBE2C, UBE2S, UBE2T, UBL4A, UBN2, UBTD1, UGP2, UHRF1, UNG, USB1, USP31, USP51, USP53, USP9Y, UTP4, UTY, VEPH1, VIT, VOPP1, VPS13B, VPS13C, VPS50, VRK1, VWA8, WDR4, WDR62, WDR76, WDR81, WNK3, WNT5B, WRAP73, WWC1, XAF1, XPA, XPNPEP2, XRCC2, XRCC3, YPEL5, ZBED3, ZBTB35, ZBTB44, ZBTB49, ZC3H12B, ZC3H18, ZC3H4, ZC3HAV1L, ZCWPW1, ZDBF2, ZDHHC17, ZFP14, ZFP36, ZFPM2, ZFX, ZFY, ZFYVE28, ZGRF1, ZKSCAN1, ZMAT3, ZMAT4, ZMYM5, ZMYND19, ZNF117, ZNF181, ZNF214, ZNF235, ZNF268, ZNF287, ZNF302, ZNF367, ZNF385D, ZNF433, ZNF441, ZNF449, ZNF485, ZNF492, ZNF510, ZNF521, ZNF526, ZNF605, ZNF607, ZNF627, ZNF671, ZNF703, ZNF708, ZNF711, ZNF714, ZNF724, ZNF766, ZNF793, ZNF83, ZNF846, ZRSR2, ZSCAN23, ZSCAN26, ZSWIM9, ZWINT, ZXDB, ZYX
Column: 12964_2026_2693_MOESM4_ESM.xlsx-HLD7_vs_CARRIER_FATHER-gene_name

Paper: PMC12964815
